Paper: PMC7708324
Gene lists read by software from the paper's tables and supplementary files (Rummagene). Names were converted to human gene symbols, whatever the organism studied; row order is not kept.

Column: Table_2.xlsx-Depleted_-_Proteome_Discoverer-Gene_Symbol
Caption: proteins in the depleted serum using the Proteome Discoverer and PatternLab software, respectively ( **Supplementary 2**)  Proteins identified by Proteome Discoverer v2.3.0.523 and PatternLab for proteomics v4.1.1.17 in depleted and non-depleted serum; cellular component analysis, and tissue-related protein. Total signal (NSAF): sum of PatternLab’s normalized label-free quantitation derived from the extracted ion chromatograms (XIC). Adjusted p-value refers to the application of the correction by the Benjamini-Hochberg method. Description: protein description from the Swiss-Prot database. Name: identifier from SwissProt/UniProt database  Click here for additional data file
Genes (357): A1BG, A2M, ABI3BP, ACE, ACTA1, ACTB, ADAMTS13, ADIPOQ, AFM, AGT, ALB, ALDOA, ALDOB, AMBP, AMH, ANG, ANGPTL3, ANPEP, AOC3, APCS, APLP2, APOA1, APOA2, APOA4, APOB, APOC1, APOC2, APOC3, APOD, APOE, APOF, APOH, APOL1, APOM, APP, ARHGDIB, ATRN, AZGP1, B2M, B3GNT2, B4GALT1, BCHE, BLVRB, BPGM, BTD, C1QA, C1QB, C1QC, C1R, C1RL, C1S, C1orf56, C2, C3, C4BPA, C5, C6, C7, C8A, C8B, C8G, C9, CA1, CA2, CACNA2D1, CADM1, CALR, CAT, CCDC126, CD109, CD14, CD163, CD44, CD5L, CD93, CDH1, CDH13, CDH2, CDH5, CDH6, CFB, CFD, CFH, CFHR1, CFHR2, CFHR3, CFHR4, CFHR5, CFI, CFL1, CFP, CHL1, CILP2, CLEC3B, CLSTN1, CLU, CNDP1, CNN2, COL11A2, COL1A1, COL1A2, COL2A1, COL3A1, COL5A1, COL6A1, COL6A3, COLEC10, COLEC11, COMP, CP, CPB2, CPN1, CPN2, CR2, CRISP3, CRP, CRTAC1, CSF1R, CST3, CTBS, CTSA, CTSB, CTSD, CTSZ, DAG1, DBH, DCD, DPEP2, DPP4, DSG2, ECM1, EFEMP1, ENPP2, EXTL2, F10, F11, F12, F13A1, F13B, F2, F5, F7, F9, FAP, FBLN1, FCGBP, FCGR3A, FCGR3B, FCN2, FCN3, FETUB, FGA, FGB, FGG, FKBP1A, FLNA, FLT4, FN1, FSTL1, FUCA1, FUCA2, GGH, GNPTG, GOLM1, GP1BA, GP5, GPLD1, GPX3, GSN, H6PD, HABP2, HBB, HBD, HBG1, HBG2, HEG1, HGFAC, HLA-C, HP, HPR, HPSE, HPX, HRG, HSP90B1, HSPA5, HSPG2, HYOU1, ICAM1, ICAM2, IGF1, IGF2, IGFALS, IGFBP1, IGFBP2, IGFBP3, IGFBP4, IGFBP5, IGFBP6, IGLL5, IL1RAP, IL6ST, INHBC, ISLR, ITGB1, ITIH1, ITIH2, ITIH3, ITIH4, KIT, KLKB1, KNG1, KRT1, KRT10, KRT14, KRT2, KRT5, KRT6A, KRT9, LAMP1, LAMP2, LBP, LCAT, LCP1, LDHB, LGALS3BP, LILRA3, LPA, LRG1, LRP1, LSAMP, LTBP1, LTF, LUM, LYVE1, LYZ, MAN1A1, MAN2A1, MARCO, MASP1, MASP2, MBL2, MCAM, MEGF8, MINPP1, MMP2, MMP9, MMRN1, MMRN2, MPO, MSN, MST1, NAGLU, NCAM1, NEO1, NID1, NRP1, OAF, OLFM1, OMD, ORM1, ORM2, PCDH12, PCOLCE, PCYOX1, PDLIM1, PEPD, PF4, PF4V1, PFN1, PGLYRP2, PI16, PKM, PLEK, PLG, PLTP, PLXDC2, PODXL, PON1, POSTN, POTEJ, PPBP, PPIA, PRDX2, PRDX6, PRG2, PRKCSH, PROC, PROCR, PROS1, PROZ, PRSS1, PSG1, PTGDS, PTPRG, PTPRJ, PVR, PZP, QSOX1, RARRES2, RBP4, RNASE1, RNASE4, S100A8, S100A9, SAA1, SAA2, SAA4, SELENBP1, SELL, SERPINA1, SERPINA10, SERPINA11, SERPINA3, SERPINA4, SERPINA5, SERPINA6, SERPINA7, SERPINC1, SERPIND1, SERPINF1, SERPINF2, SERPING1, SH3BGRL3, SHBG, SLURP1, SOD1, SOD3, SPARC, SPARCL1, SPP1, SPP2, SRGN, TAGLN2, TF, TFRC, TGFB1, TGFBI, THBS1, THBS4, TIMP1, TIMP2, TMSB4X, TNC, TPM3, TPM4, TREML1, TTC3, TTR, TXN, VASN, VCAM1, VCL, VNN1, VTN, VWF, YWHAZ, ZYX

Column: Table_2.xlsx-NonDepleted_-_Proteome_Discover-Gene_Symbol
Genes (183): A1BG, A2M, ACTB, ADAMTSL4, ADIPOQ, AFM, AGT, ALB, AMBP, APCS, APMAP, APOA1, APOA2, APOA4, APOB, APOC1, APOC2, APOC3, APOD, APOE, APOF, APOH, APOL1, APOM, ATRN, AZGP1, B2M, BCHE, BTD, C1QA, C1QB, C1QC, C1R, C1RL, C1S, C2, C3, C4BPA, C4BPB, C5, C6, C7, C8A, C8B, C8G, C9, CA1, CD14, CD22, CD44, CD5L, CDH5, CETP, CFB, CFH, CFHR1, CFHR2, CFI, CFP, CLEC3B, CLU, COL1A1, COMP, CP, CPB2, CPN1, CPN2, CRP, CRTAC1, ECM1, EFEMP1, F10, F11, F12, F13A1, F13B, F2, F5, F9, FBLN1, FCGBP, FCN2, FCN3, FETUB, FGA, FGB, FGG, FN1, GP1BA, GP5, GPLD1, GPX3, GSN, H2AC25, HABP2, HBB, HBD, HBG2, HGFAC, HP, HPR, HPX, HRG, HSPG2, IGF2, IGFALS, IGFBP3, IGLL5, ITIH1, ITIH2, ITIH3, ITIH4, KLKB1, KNG1, KRT1, KRT10, KRT2, KRT9, LBP, LCAT, LCP1, LGALS3BP, LOC102724971, LPA, LRG1, LTF, LUM, LYZ, MASP1, MBL2, MST1, OLFM1, ORM1, ORM2, PCYOX1, PF4V1, PFN1, PGLYRP2, PI16, PIGR, PLG, PLTP, PON1, PPBP, PRDX2, PROC, PROS1, PZP, QSOX1, RBP4, S100A8, SAA1, SAA2, SAA4, SELL, SERPINA1, SERPINA10, SERPINA3, SERPINA4, SERPINA5, SERPINA6, SERPINA7, SERPINC1, SERPIND1, SERPINF1, SERPINF2, SERPING1, SHBG, SPARCL1, SPP2, SRGN, TAGLN2, TF, TFRC, TGFBI, THBS1, THBS4, TMSB4X, TPM4, TTR, VCAM1, VTN, VWF

Column: fcimb-10-577819.nxml--Gene_name
Caption: infants. In total, 87 proteases and protease inhibitors were identified in our dataset ( **Table 2**)  Proteases and protease inhibitors identified in our datasetA2MA2ML1ACAA1ADAMTS13ALDOAAMBPANPEPAOC2AOC3BCHEBLVRBBTDCA1CATCD109CFBCFDCNDP1CPB2CPN1CPN2CST3CTBSDBHDCP1DNMT3ADPEP2DPP4ENPP2FAPFKBP1AFSAPFUCA2GGHGPLD1GPX3HSPG2ITIH1ITIH2ITIH3ITIH4KNG1LCATLDHALDHAL6ALDHBLDHCMAN1A1MAN2A1MASP1MASP2METTL18MINPP1MMP2MMP9NAGLUPCOLCEPCYPEPDPGLYRP2PI16PLGPON1PPA2PPIAPPIAL4APPIAL4CPPIAL4DPPIAL4EPPIAL4FPPIAL4HPTGDSPTPRGPZPQSOX2RNASE4SERPINA1SERPINA10SERPINA4SERPINA5SERPINC1SERPINF2SERPING1SOD1SOD3TIMP1TIMP2VNN1
Genes (86): A2M, A2ML1, ACAA1, ADAMTS13, ALDOA, AMBP, ANPEP, AOC2, AOC3, BCHE, BLVRB, BTD, CA1, CAT, CD109, CFB, CFD, CNDP1, CPB2, CPN1, CPN2, CST3, CTBS, DBH, DNMT3A, DPEP2, DPP4, ENPP2, FAP, FKBP1A, FUCA2, GGH, GPLD1, GPX3, HABP2, HSPG2, ITIH1, ITIH2, ITIH3, ITIH4, KNG1, LCAT, LDHA, LDHAL6A, LDHB, LDHC, MAN1A1, MAN2A1, MASP1, MASP2, METTL18, MINPP1, MMP2, MMP9, NAGLU, PCOLCE, PEPD, PGLYRP2, PI16, PLG, PON1, PPA2, PPIA, PPIAL4A, PPIAL4C, PPIAL4D, PPIAL4E, PPIAL4F, PPIAL4H, PTGDS, PTPRG, PZP, QSOX2, RNASE4, SERPINA1, SERPINA10, SERPINA4, SERPINA5, SERPINC1, SERPINF2, SERPING1, SOD1, SOD3, TIMP1, TIMP2, VNN1

Column: Table_1.xlsx-PCA_-_Depleted_Samples-T_Gene_Symbol
Caption: maternal age was similar between ZIKV and CTRL infants ( Supplementary Figures 1A–C and **Supplementary File 1**)  Demographic, clinical, and radiological characteristics of the study population. Data relating to children included in this study, indicating results of maternal PCR, maternal age, child’s age when collecting serum samples, gestational age of maternal rash, head circumference in the first week of life, gestational age of birth, TORCH analysis, gender, place of residence and clinical follow-up data  Click here for additional data file
Genes (262): A1BG, A2M, ABI3BP, ACTA1, ACTB, ADAMTS13, ADIPOQ, AFM, AGT, ALB, ALDOA, AMBP, ANG, ANGPTL3, ANPEP, AOC3, APCS, APOA1, APOA2, APOA4, APOB, APOC1, APOC2, APOC3, APOD, APOE, APOH, APOL1, APOM, APP, ARHGDIB, ATRN, AZGP1, B2M, B4GALT1, BCHE, BPGM, BTD, C1QA, C1QB, C1QC, C1R, C1RL, C1S, C2, C3, C4BPA, C5, C6, C7, C8A, C8B, C8G, C9, CALR, CAT, CCDC126, CD14, CD163, CD44, CD5L, CD93, CDH1, CDH13, CDH5, CFB, CFD, CFH, CFHR1, CFHR2, CFHR5, CFI, CFP, CHL1, CILP2, CLEC3B, CLU, COL11A2, COL1A1, COL2A1, COL3A1, COL5A1, COL6A1, COL6A3, COLEC10, COLEC11, COMP, CP, CPB2, CPN1, CPN2, CRTAC1, CST3, CTBS, CTSD, DBH, DCD, DPEP2, DSG2, ECM1, EFEMP1, ENPP2, EXTL2, F10, F11, F12, F13A1, F13B, F2, F5, F7, F9, FBLN1, FCGBP, FCN2, FCN3, FETUB, FGA, FGG, FLT4, FN1, FUCA1, GGH, GNPTG, GP1BA, GP5, GPLD1, GPX3, GSN, HABP2, HBB, HEG1, HGFAC, HP, HPSE, HPX, HRG, HSPA5, HSPG2, HYOU1, ICAM1, ICAM2, IGF2, IGFALS, IGFBP1, IGFBP2, IGFBP3, IGFBP4, IGFBP5, IGFBP6, IL1RAP, IL6ST, ITGB1, ITIH1, ITIH2, ITIH3, ITIH4, KLKB1, KNG1, KRT1, KRT10, KRT9, LAMP1, LAMP2, LBP, LCAT, LCP1, LDHB, LILRA3, LPA, LRG1, LTBP1, LUM, LYVE1, LYZ, MAN1A1, MAN2A1, MASP1, MASP2, MBL2, MCAM, MINPP1, MMP2, MMRN1, MMRN2, MSN, MST1, NCAM1, NID1, NRP1, OAF, OLFM1, OMD, PCOLCE, PCYOX1, PDLIM1, PEPD, PF4, PF4V1, PFN1, PGLYRP2, PI16, PLG, PLTP, PLXDC2, PODXL, PON1, POSTN, PPBP, PPIA, PRDX2, PRG2, PROC, PROCR, PROS1, PROZ, PRSS1, PTGDS, PTPRG, PTPRJ, PVR, PZP, QSOX1, RARRES2, RBP4, S100A9, SELL, SERPINA1, SERPINA10, SERPINA3, SERPINA4, SERPINA5, SERPINA6, SERPINA7, SERPINC1, SERPIND1, SERPINF1, SERPINF2, SERPING1, SHBG, SPARC, SPARCL1, SPP2, SRGN, TAGLN2, TF, TFRC, TGFBI, THBS1, THBS4, TIMP1, TMSB4X, TNC, TREML1, TTR, VASN, VCAM1, VCL, VNN1, VTN, VWF, YWHAZ

Column: Table_1.xlsx-PCA_-_NonDepleted_Samples-T_Gene_Symbol
Genes (133): A1BG, A2M, ACTB, ADIPOQ, AFM, AGT, ALB, AMBP, APCS, APOA1, APOA2, APOA4, APOB, APOC1, APOC2, APOC3, APOD, APOE, APOF, APOH, APOL1, APOM, ATRN, AZGP1, B2M, BCHE, BTD, C1QA, C1QB, C1QC, C1R, C1S, C2, C3, C4BPA, C4BPB, C5, C6, C7, C8A, C8B, C8G, C9, CD14, CD22, CD5L, CDH5, CFB, CFH, CFHR2, CFI, CLEC3B, CLU, COL1A1, COMP, CP, CPB2, CPN1, CPN2, ECM1, F10, F12, F13B, F2, F5, F9, FBLN1, FCN3, FGA, FN1, GPX3, GSN, HABP2, HBB, HBG2, HGFAC, HP, HPR, HPX, HRG, IGFALS, IGLL5, ITIH1, ITIH2, ITIH3, ITIH4, KLKB1, KNG1, KRT1, KRT10, KRT2, KRT9, LBP, LCAT, LCP1, LGALS3BP, LPA, LRG1, LUM, MST1, ORM1, ORM2, PF4V1, PGLYRP2, PLG, PLTP, PON1, PPBP, PROC, PROS1, RBP4, SAA4, SELL, SERPINA1, SERPINA10, SERPINA3, SERPINA4, SERPINA5, SERPINA6, SERPINA7, SERPINC1, SERPIND1, SERPINF1, SERPINF2, SERPING1, SHBG, SPP2, TF, TGFBI, THBS1, TTR, VTN, VWF

Column: Table_3.xlsx-VolcanoPlot_-_Depleted_Serum-Gene_Symbol
Caption: indicated only two regulated proteins, one upregulated and one downregulated ( Figure 2C , **Supplementary File 3**)  Complete information for protein differently regulated between the CTRL and ZIKV groups. Protein ID: Swiss-Prot protein identifier. Fold change: ratio between ZIKV and CTRL protein intensities; negative values indicate greater abundance in the CTRL group compared to the ZIKV group. Protein description: according to the Swiss-Prot database. All proteins satisfy a q-value < 0.1, corrected by Benjamini-Hochberg method. In the analysis of the heat map, the intensities were normalized using the z-score function. Positive values ​​indicate that the data is above average and, when negative, it means that the data is below average  Click here for additional data file
Genes (344): A1BG, A2M, ABI3BP, ACE, ACTA1, ACTB, ADAMTS13, ADIPOQ, AFM, AGT, ALB, ALDOA, AMBP, AMH, ANG, ANGPTL3, ANPEP, AOC3, APCS, APLP2, APOA1, APOA2, APOA4, APOB, APOC1, APOC2, APOC3, APOD, APOE, APOF, APOH, APOL1, APOM, APP, ARHGDIB, ATRN, AZGP1, B2M, B3GNT2, B4GALT1, BCHE, BLVRB, BPGM, BTD, C1QA, C1QB, C1QC, C1R, C1RL, C1S, C1orf56, C2, C3, C4BPA, C5, C6, C7, C8A, C8B, C8G, C9, CA1, CA2, CACNA2D1, CADM1, CALR, CAT, CCDC126, CD109, CD14, CD163, CD44, CD5L, CD93, CDH1, CDH13, CDH2, CDH5, CDH6, CFB, CFD, CFH, CFHR1, CFHR2, CFHR4, CFHR5, CFI, CFP, CHL1, CILP2, CLEC3B, CLSTN1, CLU, CNDP1, CNN2, COL11A2, COL1A1, COL1A2, COL2A1, COL3A1, COL5A1, COL6A1, COL6A3, COLEC10, COLEC11, COMP, CP, CPB2, CPN1, CPN2, CR2, CRISP3, CRP, CRTAC1, CSF1R, CST3, CTBS, CTSA, CTSB, CTSD, CTSZ, DAG1, DBH, DCD, DPEP2, DPP4, DSG2, ECM1, EFEMP1, ENPP2, EXTL2, F10, F11, F12, F13A1, F13B, F2, F5, F7, F9, FAP, FBLN1, FCGBP, FCGR3A, FCGR3B, FCN2, FCN3, FETUB, FGA, FGB, FGG, FLNA, FLT4, FN1, FSTL1, FUCA1, FUCA2, GGH, GNPTG, GOLM1, GP1BA, GP5, GPLD1, GPX3, GSN, H6PD, HABP2, HBB, HBD, HBG1, HBG2, HEG1, HGFAC, HLA-C, HP, HPR, HPSE, HPX, HRG, HSP90B1, HSPA5, HSPG2, HYOU1, ICAM1, ICAM2, IGF1, IGF2, IGFALS, IGFBP1, IGFBP2, IGFBP3, IGFBP4, IGFBP5, IGFBP6, IL1RAP, IL6ST, INHBC, ISLR, ITGB1, ITIH1, ITIH2, ITIH3, ITIH4, KIT, KLKB1, KNG1, KRT1, KRT10, KRT2, KRT6A, KRT9, LAMP1, LAMP2, LBP, LCAT, LCP1, LDHB, LGALS3BP, LILRA3, LPA, LRG1, LRP1, LTBP1, LTF, LUM, LYVE1, LYZ, MAN1A1, MAN2A1, MARCO, MASP1, MASP2, MBL2, MCAM, MEGF8, MINPP1, MMP2, MMP9, MMRN1, MMRN2, MPO, MSN, MST1, NAGLU, NCAM1, NEO1, NID1, NRP1, OAF, OLFM1, OMD, ORM1, ORM2, PCDH12, PCOLCE, PCYOX1, PDLIM1, PEPD, PF4, PF4V1, PFN1, PGLYRP2, PI16, PKM, PLEK, PLG, PLTP, PLXDC2, PODXL, PON1, POSTN, PPBP, PPIA, PRDX2, PRG2, PROC, PROCR, PROS1, PROZ, PRSS1, PSG1, PTGDS, PTPRG, PTPRJ, PVR, PZP, QSOX1, RARRES2, RBP4, RNASE1, RNASE4, S100A8, S100A9, SAA1, SAA2, SAA4, SELL, SERPINA1, SERPINA10, SERPINA11, SERPINA3, SERPINA4, SERPINA5, SERPINA6, SERPINA7, SERPINC1, SERPIND1, SERPINF1, SERPINF2, SERPING1, SH3BGRL3, SHBG, SOD1, SOD3, SPARC, SPARCL1, SPP1, SPP2, SRGN, TAGLN2, TF, TFRC, TGFB1, TGFBI, THBS1, THBS4, TIMP1, TIMP2, TMSB4X, TNC, TPM3, TPM4, TREML1, TTC3, TTR, TXN, VASN, VCAM1, VCL, VNN1, VTN, VWF, YWHAZ, ZYX

Column: Table_3.xlsx-HeatMap_-_Depleted_Serum-T_Gene_Symbol
Genes (79): A1BG, A2M, ALB, ALDOA, AMBP, ANPEP, APCS, APOA1, APOM, ARHGDIB, ATRN, AZGP1, B4GALT1, BCHE, C1RL, C1orf56, C4BPA, CA2, CCDC126, CD44, CDH1, CHL1, CLEC3B, CLSTN1, COL3A1, COLEC10, CRTAC1, EXTL2, F7, FCGBP, FCGR3A, FETUB, FGA, FLT4, FUCA1, GGH, HBB, HP, HYOU1, ITIH1, ITIH2, KNG1, KRT10, LAMP1, LAMP2, LCAT, LRG1, LYVE1, MAN2A1, MASP1, MCAM, MMRN2, MSN, NCAM1, OAF, ORM1, PDLIM1, PEPD, PF4, PFN1, PLXDC2, QSOX1, RBP4, S100A9, SAA4, SERPINA1, SERPINA3, SERPINA4, SERPINA7, SERPINF1, SERPINF2, SPP2, TAGLN2, TF, TGFB1, TNC, TXN, VASN, VTN

Column: Table_3.xlsx-VolcanoPlot_-_NonDepleted_Serum-Gene_Symbol
Genes (171): A1BG, A2M, ACTB, ADIPOQ, AFM, AGT, ALB, AMBP, APCS, APMAP, APOA1, APOA2, APOA4, APOB, APOC1, APOC2, APOC3, APOD, APOE, APOF, APOH, APOL1, APOM, ATRN, AZGP1, B2M, BCHE, BTD, C1QA, C1QB, C1QC, C1R, C1RL, C1S, C2, C3, C4BPA, C4BPB, C5, C6, C7, C8A, C8B, C8G, C9, CA1, CD14, CD22, CD44, CD5L, CDH5, CETP, CFB, CFH, CFHR1, CFHR2, CFI, CFP, CLEC3B, CLU, COL1A1, COMP, CP, CPB2, CPN1, CPN2, CRTAC1, ECM1, EFEMP1, F10, F11, F12, F13A1, F13B, F2, F5, F9, FBLN1, FCN2, FCN3, FETUB, FGA, FGB, FGG, FN1, GP1BA, GP5, GPLD1, GPX3, GSN, H2AC25, HABP2, HBB, HBD, HBG2, HGFAC, HP, HPR, HPX, HRG, IGF2, IGFALS, IGFBP3, IGLL5, ITIH1, ITIH2, ITIH3, ITIH4, KLKB1, KNG1, KRT1, KRT10, KRT2, KRT9, LBP, LCAT, LCP1, LGALS3BP, LOC102724971, LPA, LRG1, LUM, LYZ, MBL2, MST1, ORM1, ORM2, PCYOX1, PF4V1, PFN1, PGLYRP2, PI16, PIGR, PLG, PLTP, PON1, PPBP, PRDX2, PROC, PROS1, PZP, RBP4, S100A8, SAA1, SAA4, SELL, SERPINA1, SERPINA10, SERPINA3, SERPINA4, SERPINA5, SERPINA6, SERPINA7, SERPINC1, SERPIND1, SERPINF1, SERPINF2, SERPING1, SHBG, SPP2, SRGN, TAGLN2, TF, TFRC, TGFBI, THBS1, THBS4, TPM4, TTR, VTN, VWF
